Gene lists read by software from the paper's tables and supplementary files (Rummagene). Names were converted to human gene symbols, whatever the organism studied; row order is not kept.

Genes (9): H1-5 H2AC14 H2AC17 H2BC17 H3C10 H3C2 H3C7 H4C3 H4C4
Column: etm-18-06-4893.nxml--Gene
Caption: indicated that the 10 hub genes were slightly elevated in BC tissues (Fig. 5; **Table III**)  Immunohistochemistry analysis of histone family geneHIST1H1BHIST1H2AJHIST1H2AMHIST1H2BIHIST1H2BOHIST1H3BHIST1H3FHIST1H3HHIST1H4CHIST1H4D

Paper: PMC6861870
